Source: Rummagene, which extracts columns of genes from supplementary tables. Genes are given as human symbols even where the study used another organism, and not in the table's order.

Genes (9): CD19 CD27 CD4 CD44 CSF1R ITGAE PTPRC SDC1 SELL
Column: 41598_2025_8035_MOESM1_ESM.docx-0-Marker

Paper: PMC12205092
